Paper: PMC8256694
Gene lists read by software from the paper's tables and supplementary files (Rummagene). Names were converted to human gene symbols, whatever the organism studied; row order is not kept.

Column: DataSheet_1.docx-2-Antibody
Caption: The primary antibodies and their working concentrations used in this study are listed in **Supplementary Material Table 1.2.3**  Click here for additional data file
Genes (7): TOMM20 TFAM PRKACA PDE2A MCU PRRT2 GUCA1A
